Paper: PMC11091594
Gene lists read by software from the paper's tables and supplementary files (Rummagene). Names were converted to human gene symbols, whatever the organism studied; row order is not kept.

Column: RA-014-D4RA03231D.nxml--Unnamed_1
Genes (9): C9 C2 C12orf57 C4A CPA1 C3 C5 C7 C6
